Paper: PMC6642156 (part 2 of 2)
Gene lists read by software from the paper's tables and supplementary files (Rummagene). Names were converted to human gene symbols, whatever the organism studied; row order is not kept.

Column: 41467_2019_11153_MOESM8_ESM.xlsx-Fig_S1d-Unnamed_2
Caption: to the ProteomeXchange Consortium (https://www.ebi.ac.uk/pride/archive/) via the PRIDE partner repository with the dataset identifiers: PXD013**2**  Source Data
Genes (593): PRPF19, KPNA2, ACO2, VBP1, RRP15, EEF1A2, WDR82, CHAF1B, DCUN1D1, TRIM28, NUCLEOLIN, NUMA1, EEF1E1, FUS, SNRNP200, RPL27, GNAI1, CBX5, SDCBP, NRF1, ENO1, NDRG1, NME1, YARS1, MTDH, AHNAK, ASRGL1, RUVBL1, DCPS, APEX1, EDF1, HAT1, MTPN, PWP1, WDR77, GTF2I, DDX5, REXO2, PSMD2, RPS13, PFN1, RPA3, PPP4C, ADAM10, GLRX3, PRDX4, HUWE1, AHNAK2, RHOB, AREG, PPP1R7, DYNLL2, YTHDF2, DKC1, MBD3, UBE2I, H1-10, CSRP1, CSE1L, YWHAB, CSNK2A1, PPIB, SSB, HNRNPA2B1, ILF3, S100A6, PSMD7, PSMA4, LGALS1, RPS2, MAD2L1, CMPK1, GTF2F2, PSMD13, KPNA6, NACA, UBE2N, FAT1, ELAVL1, DDX6, SNCA, H2AZ2, PCNA, SMU1, LMNA, NUDT3, EIF3A, TRA2A, SRP14, SAFB, NAP1L1, ANP32A, PSPC1, XPO1, NSUN2, RO60, CALM1, XRCC6, SAP30BP, RPL17, KRT2, TAF15, MCM7, EPS15L1, WASL, NAE1, PDHA1, AKAP8L, MMP2, CLSTN1, TIAL1, LTA4H, CSTF2, PSMC2, ALAD, STC1, DNM2, RCC1, DHX38, ACIN1, HSPA5, KHDRBS1, WBP11, ARL3, UBE2V2, CLIC1, HDGFL3, PPM1A, RPL13, FUBP1, HNRNPC, PARP1, AHCY, TPT1, MVP, DDX42, MDH2, ZNF207, RBBP9, PDCD6, DDX19A, TSNAX, CD2BP2, CPNE1, LOXL2, DHX15, H1-2, NUDT21, LAGE3, CHD4, CPSF7, PDHB, PABPC1, IDE, HMGCS1, HNRNPAB, POLDIP2, IQGAP1, EWSR1, HMGN2, STK3, PPIE, PICALM, PIN1, TRA2B, PARK7, NEDD8, ACTL6A, NENF, PSMD4, GAPDH, GSTM3, DNAJC9, THRAP3, PIN4, PTMS, DDX21, UBE2K, PRPF4, ABHD14B, AEBP1, ANXA2, PTMA, HNRNPUL2, RPS8, CPSF1, SMARCA4, APOE, EIF5, PGD, CNBP, CAPN2, CIRBP, FAM50A, PSMA2, ANXA7, TKT, SCRN1, IRF2BP2, POLR2G, HCFC1, HDLBP, FAT2, CHMP5, ENOPH1, SCGN, MACROH2A1, EIF3G, PDXK, RBM3, TUBB3, IWS1, KRT8, TSN, HRNR, WDR5, EGFR, NASP, S100A8, NUCB1, LAP3, TUBB6, LRRFIP1, BASP1, PSMC4, PSMD14, HNRNPF, RPL7, HSP90AB1, EBNA1BP2, FTO, RBBP7, PLXNA1, DDB1, PSMB6, PSMC3, HSPA8, ZYX, HSP90B1, RBM10, ZNF292, DEK, EIF4G1, GSN, YWHAZ, HNRNPA0, DUT, MAGOHB, PSIP1, PRDX1, RPL15, HDAC2, PSMC5, SF3B1, EIF6, SH3BGRL3, UBE2L3, UGP2, SND1, MYH9, SYNCRIP, SF3A2, RPL13A, SUMO1, ITGB4, FKBP3, G3BP1, EIF4A1, CTNND1, PPID, RPL7A, IGFBP3, PSMD11, PURA, UBE2T, KARS1, MTAP, EIF2S3, RAB2A, CYCS, PSMB1, FAF1, EEF1G, TCEAL5, HSPA4L, MSN, MCM3, PRMT5, MAP2K1, TXNL1, BLMH, RAB3IP, NCOA5, ADK, RANBP1, SOD1, RAD23B, NPEPPS, G6PD, SUPT16H, API5, PSMA3, NAP1L4, PDCD5, UBE2B, PTGES3, SARNP, NUDT5, RPLP0, IPO5, STK24, SFN, SUMO2, SUGT1, HNRNPL, PCBP2, FTH1, RPL10A, NIF3L1, SFPQ, EVC2, NUCKS1, DDX1, GDF15, RPL9, JUP, BRCC3, CBX1, HNRNPU, CPE, RNMT, TUBB2A, CALR, UGDH, NSFL1C, RPS3, CNOT12, PURB, MTREX, LTF, POLR2E, HINT1, RBM8A, PRNP, UBA3, RPL37A, UBE2V1, FLNA, SSBP1, PCNP, PRDX5, EXOSC5, APLP2, YBX1, ETF1, COTL1, PPP1CA, GSTP1, SNW1, MCM6, CDKN2A, PSMD10, PPP2CA, PPP2R1A, PFDN2, HNRNPA3, RPL22, HSP90AA1, DHX8, PIR, TBL1XR1, UBA1, AIFM1, PBK, UBQLN4, UBTF, USP7, PPP2CB, PEBP1, SKIC8, TES, RPL23A, ACAT2, FEN1, BTF3, RPL30, NUDT1, RAC1, DAZAP1, UCHL5, PSMA7, DNAJB1, PSMB2, PABPC4, DNAJA1, SERPINB6, NPLOC4, NIPSNAP3A, PSMB4, MCM4, CFL1, ELOA, MANF, DTYMK, RLF, CPSF6, HMGB1, BUD31, HMGB3, RPS25, TCERG1, RPA1, PPP1CB, ARHGDIA, MAPK1, CBS, SMARCE1, H1-4, ATP5F1B, C1QBP, PPP3CA, ADRM1, PSMC6, ACTN4, ILF2, CORO1A, PSMB5, RBBP4, SUPT5H, CHMP4B, PPT1, ANXA1, UBXN1, PLAA, CPD, CAND1, PFDN5, COPS5, PSMA5, PLCB4, ANP32E, HSPB1, STAMBP, KRT9, TUBB, LYAR, SNRPE, EIF5A, SHMT2, TCOF1, TPP2, DSP, RPS3A, EIF3E, CS, TPR, SNX6, MCM2, UFM1, EIF5B, COPS4, PSMD9, VPS25, CSNK2B, RPS7, ZNF706, LAMA5, EIF2S1, DDX17, SH3GLB2, KRT16, S100A9, PREP, TXN, NHERF1, S100A11, FSTL3, ALDOA, CRK, DNAJB11, EEF1D, ZRANB2, STRAP, LDHA, PGAM2, PDIA3, PDCL3, SAE1, UFD1, NONO, EPN1, SNRPB, CLU, GTF2F1, RANBP3, RPL4, PPM1G, TCEA1, HMGA1, PPP5C, U2AF2, RAD23A, AIMP1, BCLAF1, RPS27, HNRNPH1, PA2G4, IMPDH2, RPL5, TMPO, PSMA6, HNRNPD, VCP, MCAM, WARS1, CSTF3, DHX9, GOT1, PTBP1, GLUL, PSME3, SKP1, KRT10, SLC3A2, PSMB7, PPIA, KRT1, RBM4, EEF2, TAGLN3, EIF2S2, PSMA1, OTUB1, RPRD1B, STIP1, GRB2, RAE1, BCCIP, RPS18, SBDS, ASS1, RBBP5, COPS8, TUBB2B, RPS15, SF1, ANP32B, HNRNPA1, CDK4, ADI1, EIF3K, EEF1B2, MATR3, RUVBL2, TALDO1, SMC3, TPI1, SET, LGALS3, RPS6, CTBP2, KRT14, SSRP1, RPL3, RBM39, DTD1, GGH, PSMB3, PRMT1, SGTA, ALDH7A1, RPL6, SF3B3, EFNB1, GNAS, PUS7, GRWD1, NEDD4, SNRNP70, RCC2, XRCC5, HNRNPK, HMGA2, NPM1, PSMC1, RPA2, SUB1, CTNNB1, KRT5, RBMX, HMGN1, CBX3, HMGB2

Column: 41467_2019_11153_MOESM8_ESM.xlsx-Fig_S1d-Unnamed_3
Caption: to the ProteomeXchange Consortium (https://www.ebi.ac.uk/pride/archive/) via the PRIDE partner repository with the dataset identifiers: PXD013**2**  Source Data
Genes (229): ACO2, FTO, CPSF1, SUMO1, PRPF4, PWP1, ADK, TCEA1, RPA2, MBD3, DEK, EIF2S2, EXOSC5, SSB, EEF1A2, TES, ETF1, HMGA2, ACTL6A, SMU1, NSFL1C, CSTF3, FKBP3, SCGN, SAFB, RBM3, WDR77, SSRP1, CNOT12, COPS5, HMGN2, AKAP8L, TRIM28, HDAC2, CBX5, CBX3, EIF3G, PLCB4, CBS, G3BP1, MCM2, TUBB2B, ZYX, NAP1L4, STIP1, ACIN1, HAT1, BUD31, RRP15, HSPA4L, MCM6, PURA, RBM8A, POLDIP2, MAD2L1, RAB3IP, LYAR, MTDH, DKC1, RAD23A, BCCIP, PPID, PPIE, TPP2, FUBP1, TBL1XR1, EVC2, UBE2T, RO60, SNRNP70, SCRN1, CD2BP2, WBP11, SMARCE1, RCC1, UBE2B, AIFM1, RBM39, CYCS, CDKN2A, CHAF1B, IWS1, SH3GLB2, LAGE3, SF1, CBX1, DTD1, RANBP3, CNBP, SF3B1, RAE1, HNRNPA0, UCHL5, RBBP4, KARS1, SMC3, NSUN2, PFDN5, PDHA1, WDR5, PIR, EWSR1, UBQLN4, BCLAF1, CIRBP, EBNA1BP2, GTF2F2, SF3B3, BTF3, TCOF1, SAE1, PDCL3, STRAP, RBM4, TSN, RPS27, SKIC8, PRMT1, ZNF292, ADI1, HNRNPAB, UBXN1, SARNP, CDK4, NIF3L1, RPL17, STK3, H1-2, DHX15, RBBP5, NUDT21, DAZAP1, SBDS, HNRNPA3, RBBP7, NAE1, NPLOC4, ANP32A, CSTF2, RNMT, MTREX, PUS7, UBTF, RPA3, SF3A2, TCEAL5, DCUN1D1, ZRANB2, TSNAX, WDR82, MAGOHB, YTHDF2, EIF5, POLR2G, POLR2E, RBM10, LRRFIP1, HMGCS1, TAGLN3, PSMD4, RPA1, CSNK2A1, RAD23B, SAP30BP, SUGT1, CTBP2, EIF5B, PSIP1, PPP5C, BRCC3, REXO2, FAF1, PABPC4, APEX1, PCNP, FAM50A, TRA2B, RPRD1B, HDLBP, ANP32E, VBP1, PSMD10, FUS, H1-10, EEF1B2, USP7, RLF, TAF15, EEF1D, PRMT5, U2AF2, HMGB3, SET, ASRGL1, PTMS, ZNF207, IRF2BP2, HDGFL3, UFD1, TRA2A, PSMD9, NASP, DTYMK, PURB, TCERG1, DCPS, UBA3, AHNAK2, HMGN1, RANBP1, SNW1, SUPT5H, UBE2I, PIN1, SUMO2, HMGA1, GRWD1, SUPT16H, PSPC1, PPP4C, ZNF706, DHX8, EPN1, TPR, GTF2F1, NUCKS1, NIPSNAP3A, SNX6, PBK

Column: 41467_2019_11153_MOESM8_ESM.xlsx-Fig_S1d-Unnamed_4
Caption: to the ProteomeXchange Consortium (https://www.ebi.ac.uk/pride/archive/) via the PRIDE partner repository with the dataset identifiers: PXD013**2**  Source Data
Genes (209): RBM8A, UBE2I, ADI1, BCLAF1, DNAJC8, SLC34A3, PAIP1, PFDN5, ZNF706, NUDCD3, CBS, UBQLN4, CRMP1, MACF1, SH3GL1, VSTM2L, UBE2S, CDKN2A, CIRBP, ACIN1, PSPC1, PPP1R14B, GABARAPL2, TBCB, SMU1, FAHD1, TPD52, PSMD4, PRMT5, NAP1L4, SNRNP40, GMPR2, CORO1C, IFI30, CIAPIN1, HMGB3, WBP11, CNOT12, CD2BP2, TPR, RPS21, HMGN1, SUMO1, SNRPA, RBP1, APEX1, PDLIM1, PPP1R12A, LRP1, EPN1, GDI1, LRRFIP1, SCRN1, CNN3, SNRNP70, TPP2, DHX15, IGBP1, AHNAK2, PRMT1, LIMA1, PSPH, HNRNPA3, UAP1, KIF5C, ABI2, MAPRE3, PSMD9, PABPC4, BTF3, HMGCS1, SSRP1, RANGAP1, VBP1, EIF3G, EVC2, EPB41L3, SEPHS1, HSPA1A, PIR, EIF5B, SH3GLB2, NOLC1, ENSA, ZYX, PXN, PAK2, NAE1, TPD52L2, HMBS, PPID, MRI1, EML2, FDPS, HDLBP, MCTS1, PPIH, PSMD10, HARS1, HNRNPAB, GMPS, RO60, SNX6, NMT1, YTHDF2, DHPS, TWF1, METAP2, MAP1B, RAD23B, EEF1B2, NUP153, DPYSL5, DCPS, DTD1, DHX8, RBM3, MDK, UBE2B, AKAP8L, G3BP1, SRRT, MBD3, KARS1, CHAF1B, SMC3, RCC1, PAK1, COPS5, NSUN2, MTDH, TAF15, TJP2, MAPRE1, UROD, SPINT2, RAE1, STRAP, EEF1D, SET, SCGN, SRP72, DBN1, INPPL1, NASP, CCDC124, UBAP2L, EWSR1, ADK, PLS3, UBXN1, HDAC2, PURA, ASRGL1, NSFL1C, G3BP2, NUCKS1, ETF1, MCM2, WDHD1, HMGN2, SNW1, BRCC3, SKIC8, ZNF207, TIPRL, DAZAP1, DKC1, HSPA4L, IRF2BP2, CCDC6, PPP5C, NIF3L1, GPS1, EEF1A2, RBM4, PPP4C, YTHDF3, SBDS, GRWD1, ANP32A, HSD17B10, WARS2, EIF5, TCOF1, DPF2, NUDC, CDV3, UBE2Z, UBE2T, STK3, TUBB2B, CA8, RPRD1B, EIF2S2, HAT1, FNTA, ITPA, GPHN, CARS1, TES, PDCL3, RANBP1, WDR77, GLUD1, CPOX, PLCG1, EXOSC5, RBM25

Column: 41467_2019_11153_MOESM6_ESM.xlsx-cross-reference_analysis_of_NE--Gene_Symbol
Caption: and its difference from the classic NSCLC secretome, we performed cross-reference analysis of the HBEC3**4**  Supplementary Data 4
Genes (1407): SNX2, GALNT5, ACTN1, NIF3L1, VLDLR, TRA2A, LGMN, CEACAM5, DYNC1I2, YKT6, S100A16, RANBP3, ARPC5, COPB2, PSMD12, CFH, EIF3I, KRT2, TNC, SUPT5H, HSPG2, PHGDH, VGF, SNX12, DDX19A, ARPC5L, RALY, ITIH3, ACIN1, CSTB, ADAMTSL4, KTN1, WASL, FUCA2, DARS1, NUMA1, RPL31, BTF3L4, CPSF6, RPS14, RPS13, MMP15, RPL13A, SARNP, CD44, PARK7, RRBP1, PRPF4, CARS1, LZIC, EPHA2, H1-4, PCBP1, RRM1, KRT5, CCT6A, ERO1A, NIT2, LYPLA1, PPM1F, RAD21, EIF2S1, RAB1A, SLPI, COPB1, PTBP1, UBE2I, NMT1, GSPT1, TXNDC17, GYG1, PYGB, TXNDC12, HDHD2, RPL22, SEMA4B, PDIA4, SND1, RBM8A, ECHS1, ERH, STIP1, CNN2, CTNNA1, EIF6, CSTF2, SERPINB2, SPOCK1, BUB3, RPLP1, ITPA, HNRNPUL2, HMBS, EIF3D, NAA15, TUFM, KNG1, TOLLIP, HSPD1, HNRNPR, THBS1, SRSF9, EIF3M, GTF2I, HSPA9, APOB, TCEA1, ADAM9, RBM39, PFN2, AASDHPPT, ABHD14B, PLIN3, SF3B2, RB1CC1, UBFD1, SNRPF, PACSIN2, MCM3, NARS1, TSG101, TUBB, RPL35, CANT1, RPL27A, PSMB6, CXADR, CA12, ARHGAP1, ITGA6, ECM1, SRP72, RPS23, LDHB, HSPA5, ACLY, RCC2, PCBD1, CSTA, TRIM28, RPA1, PRMT1, LRRC59, CAPZA1, ACTR3, ITIH1, PPIB, HMGB1, RBMX, CD2AP, GDF15, EIF4A3, FKBP1A, CS, BMP1, AMY2B, GATD3, GSTP1, COPG1, CNDP2, HNRNPC, GLA, ALDOC, EPS15, TSPAN8, CD9, CPE, COL17A1, RBM25, MAP1B, PPP5C, UFC1, FKBP3, RSU1, FAT1, SERPINB6, SMOC1, SRGN, APEX1, SF3A2, XRCC5, PRPSAP2, EIF3A, CD109, BZW1, MIA3, HNRNPU, PSMD4, PAFAH1B3, DYNC1LI2, TCOF1, PSAP, DLG1, PUS7, PYGL, HINT1, FARSB, ACTN4, DNAJA2, CAP1, SFRP1, ANXA3, FBN2, PITHD1, GLRX3, RPL4, ASAH1, SCRIB, MAN2B1, CNPY2, FLRT3, CST3, UBE2L3, MAPK1, FDPS, EFTUD2, NAGK, IGFBP7, ATP6V1A, BPNT1, LARP1, SRSF7, SNX6, CDC42, PRDX1, NAP1L1, SH3GL1, CTSD, ACY1, GGH, LSM2, TMPO, RPL11, TMED4, RAC1, ACTB, HSPBP1, NACA, DHPS, HNRNPA2B1, CSRP1, QSOX2, EPN1, LRG1, YWHAZ, AGA, NCOA5, GPC1, EIF2A, SRSF6, RCN1, CRYZ, PSMA4, NAA10, APRT, CIAPIN1, PPP2CA, EPHA4, EXT2, ALYREF, SNRPD2, PDCD5, LSR, KRT9, RNH1, PSMA6, PDCD6IP, SH3BGRL3, SPINT1, PEBP1, PHPT1, CSTF3, LMAN1, CHID1, PLPBP, PPM1G, LGALS1, FAM3C, CAND1, AKR1B1, PAFAH1B2, PTGES3, DHX15, SOD1, KHSRP, APOH, PCSK9, H2AZ2, ZYX, PLS1, PSME3, IMPDH2, AGT, PPP1R7, NAE1, GRN, RPL12, POLDIP2, FKBP2, ME1, FGB, CLTA, YWHAH, KPNA3, PRPF19, PSMA3, COLGALT1, PCNA, IGF2R, PDLIM5, FLNA, AIFM1, RPS16, STXBP1, PRDX2, RPLP2, DSP, RPN1, TARS1, VCL, G3BP1, SNRPA, EEF1A1, ZRANB2, PSMB4, EHD1, PDAP1, TPP2, ATP1B1, HSP90B1, LRRFIP1, RPS28, NPLOC4, RTRAF, BGN, EIF2B1, TIMP1, DCTN6, ANXA7, KCTD12, DNAJC9, GUSB, HSPA4L, CALR, SRSF1, EIF3J, EIF3E, AHSG, DDX5, CAVIN1, HYOU1, RAB7A, COPA, PSMB5, RPS21, LIPG, PABPN1, SEMA7A, DSC2, RNASET2, ZNF207, ADAM17, YTHDF3, BSG, MTDH, XRCC6, PPP1R2, SFN, ECI1, QDPR, KRT18, STAMBP, XPO1, MAN1A1, MYG1, COPS5, PRCP, LGALS3BP, MACROH2A1, ANXA6, WDR12, RPL14, FAM20B, DSTN, SOD2, LAP3, YWHAB, RO60, AFP, ENSA, UCHL5, PPP2CB, LGALS3, HPCA, RPL13, PWP1, PIR, PIN1, VAPA, CCT5, RPRD1B, ELAVL1, PSMB2, HSPH1, USP5, ANXA11, EIF3L, PRDX6, GART, LSM12, CAPN1, HINT2, C3, SF3A1, GNS, CLIC4, RPS10, HSPA4, H2BC21, RTCB, FGFR4, VTA1, TINAGL1, YTHDF2, RPS2, SF1, ADGRG1, DDAH1, COL7A1, UBE2V2, CTSB, PSMD13, UROD, TWF2, ADGRG6, ATP6AP2, SEMA4C, TUBB3, ASNS, DEK, F11R, CCT8, CALD1, ATXN2L, SUMO2, KARS1, RPS15, TPM4, PGM1, SNRPA1, COL6A1, BLVRA, RRP15, BTF3, DDX21, MTAP, HSPE1, PSPC1, COPS6, PDCL3, AFDN, PRDX5, CALU, CLIC1, EIF5, PPID, RPL3, F2, UBTF, ACO2, RBX1, COL5A2, GMPR2, RBM10, RPL35A, UFD1, EPS15L1, PPP1R14B, U2AF2, DPP7, EEF1D, FEN1, SMARCE1, TAGLN, RPA2, SERPINH1, DNASE2, HNRNPAB, TRIR, LRP11, GOLM1, NPTXR, KRT1, EIF4H, TJP2, MAT2A, OPA1, CIAO1, CHAF1B, FKBP4, PLOD3, CEACAM6, CDC37, HAT1, CCBE1, PSMC1, FSTL1, PLXNB2, NUDT1, CTSL, ACBD3, CZIB, ACTR2, SNRPG, CSDE1, RBBP4, BASP1, PSMD10, IMPA1, NECTIN1, CBX5, B3GNT5, CCDC6, SRSF2, GNB1, RPL6, CTSC, SMS, GSS, LUC7L2, EFNB2, CCDC124, LDLR, BLMH, TFRC, INHBA, B4GALT1, HNRNPA1, MELTF, ENO2, AHCY, LAMA3, KIF5B, EXOSC5, PTPRG, HNRNPA0, CAPNS1, PNPO, HTRA1, EPRS1, DCTN1, FAT2, NAGA, IGFBP2, IDH1, WDR1, PGP, DSG2, DPP3, GRWD1, GOT2, FH, CYRIB, P4HB, RPL9, SERPINA7, ARPC2, CTPS1, IGFBP3, SDCBP, CHD4, QNG1, PSME1, CNOT12, GFPT1, DCUN1D1, MFAP1, RANBP1, RHOA, KLC1, GLG1, HMGN2, FIP1L1, PSMD7, U2AF1, SF3A3, PABPC4, LYAR, API5, SOD3, PSMA5, SELENBP1, TCN2, ST14, ALDH9A1, ABCF1, EIF3G, AGRN, CTSZ, CPA4, GALNT18, PPIE, CFI, ATP6V1B2, ALB, ALDOA, TRA2B, DNAJB1, ATP6V1G1, GLUD1, SRRT, NME1, CHORDC1, CWC27, B2M, DCTN2, DAG1, HSPA8, EEF1B2, LAMTOR3, RBM3, ENAH, IDE, COPS2, LIN7C, HDGF, RPL8, NHERF1, RAB21, SMARCC1, SHMT2, BUD31, HNRNPA3, IDI1, EGFR, UBQLN1, UBA1, PSMA1, NUTF2, SPP2, PTPN11, PCMT1, MESD, RPS25, HDAC2, MYDGF, CUL5, OLA1, AIP, CTSV, DYNLL2, MAP4, DNAJC7, DDX1, ASS1, SERPINE1, TGOLN2, GYS1, EEF1E1, TSN, EIF4B, PDIA6, VAT1, RAD23B, GNAS, MDH1, PLXNA2, HBE1, MMP10, ADK, CBR1, GM2A, OS9, UBA3, MINPP1, YWHAG, PSPH, PFDN6, NDRG3, ITIH2, PDCD6, SORD, TOM1, PLAA, GMFB, ADA, NPTX2, COL1A1, RPS3, NUDT9, LMNB1, ROBO1, NT5E, GPX3, UCHL1, CPVL, HNRNPM, SRRM2, NAXE, NUCB2, ALDH7A1, PDIA3, EPDR1, CDV3, ERP44, MBD3, PAICS, SCPEP1, UGGT1, CTSH, CCT7, SERPIND1, CRIP2, FBLN1, PRKCSH, PSMC2, RPL18A, LAD1, ETFB, GDI2, SUMO1, FTL, GLO1, H1-2, HEXA, SRSF3, PDXK, IPO9, COPS4, NUDT21, COTL1, DNAJA1, CTNND1, HK1, PPIA, SPARC, NID1, PSMF1, RPS19, VBP1, MCTS1, MET, DKC1, MACF1, PGRMC1, GNG12, IL6ST, HGS, HLA-A, RBP4, RAP1B, PDLIM1, MDH2, AKR1A1, NAPA, VCP, TMA7, S100A8, STK24, GTF2F1, EEF2, NEO1, ARPC1B, JUP, PGM2, LAMB3, PRDX3, LIMA1, MAGOHB, ERP29, AZGP1, PPIF, FSTL3, NUCLEOLIN, PLCG1, PTPRF, NAA50, EIF3H, TXN, CMPK1, SLITRK6, RAD23A, GOLIM4, GLUL, ESD, RBBP9, IGFBP4, MYL12B, HNRNPDL, EFNA1, PLD3, TMOD3, MARCKS, PPP2R1A, ACTL6A, GALNT2, RAB2A, TFG, PPIH, SNRNP200, AIMP1, HNRNPH1, THOP1, ANGPTL4, EFNA5, ACOT7, SF3B6, GSR, NT5C, TGFBI, DNAJB11, THUMPD1, NAMPT, COPS8, LZTFL1, PROCR, EIF3B, SEC23A, SERPINB7, LMAN2, EFNB1, KPNB1, AP2A1, IGBP1, KLK10, HCFC1, RACK1, TUBB4B, PSIP1, AP1B1, IQGAP1, TGM2, RPL23A, L1CAM, ENO1, PCDH1, GDAP1L1, ILF2, IGFBP6, DAP, PARP1, PUF60, YWHAE, PCSK1N, PCBP2, CACYBP, HMGB2, SEC31A, PSMC3, HSD17B10, SERPINF1, ACP1, UAP1, ABCE1, NUDCD3, UBE2S, CNBP, PRMT5, CLSTN3, TCERG1, ARPC3, TMEM132A, DDAH2, PPA1, CD2BP2, P4HA1, EVC2, STXBP2, GPC4, WBP2, LAMC2, STRAP, ADAM15, GNPTG, PODXL2, EPCAM, LRP1, EML2, FNBP1L, ARHGDIA, CPPED1, MAPRE1, HGFAC, PSMB7, LANCL1, TPP1, NEDD4, PSME2, DDB1, MCM6, PIN4, KHDRBS1, HAGH, AK1, RPS4X, OTUB1, ETFA, GGCT, ATP6AP1, TAGLN2, EIF3K, NPEPPS, ATP6V1E1, TXNRD1, PPA2, CAPZB, SMC3, S100A2, UGDH, NEU1, NID2, DNAJC3, GC, APCS, KRT10, CHMP1B, RPS3A, CD59, CCT2, KPNA4, SDC1, TUBA4A, BAIAP2L1, CSNK2A1, RPS5, SERPINE2, ANXA1, CSE1L, NUCKS1, STC1, DBNL, SRRM1, TKT, LFNG, COL4A6, CTSF, ATRN, ACO1, PLS3, PSMC4, OAF, SMPDL3A, CA11, HEXB, PGLYRP2, FSCN1, TLN1, CBX1, S100A9, QSOX1, CKB, NCR3LG1, KPNA6, GRIPAP1, LSM8, SEPHS1, CEL, TF, AARS1, FLG, PTGFRN, APOE, NSUN2, DBN1, NAP1L4, PITPNA, SRM, PLBD2, MOB1A, POSTN, HPRT1, ETF1, FTH1, LSM6, GRB2, CADM4, IAH1, HMOX2, RPL15, CNN3, LDHA, HLA-C, RPL27, CDH1, SFPQ, LAMP1, KIAA0319L, NAGLU, SERPINC1, EIF2S3, BTD, COL5A1, PGLS, SERBP1, DPYSL2, GTF2F2, LAMB1, PTMS, HDLBP, TIMP2, DNAJC8, HNRNPK, SNRPE, EXTL2, ADAM10, WDR5, KRT19, NASP, PLOD1, TAF15, FGFBP1, CD81, PSMD2, ADSS2, PFDN2, TPR, TP53I3, NRCAM, LTA4H, APLP1, MCAM, TCP1, SERPINB1, C11orf58, FGL1, UBE2M, DLAT, TBCB, COPE, VPS28, NANS, EFEMP1, PSMD6, ELOC, CHMP2A, LACTB2, PDGFRL, GNPDA1, UBE2K, GALNS, EIF2S2, EZR, PLG, RUVBL1, WBP11, PSMD11, DSC3, F5, CTNNB1, YBX1, PKM, RABGGTA, NSFL1C, IFI30, GAS6, SLIT2, S100A11, SNRNP70, BPNT2, PROS1, PLOD2, MYH9, SSB, UBE2N, MCMBP, ITM2C, LMNA, TBCA, CFL2, HUWE1, AHNAK2, PSMA7, DYNC1H1, CTSA, CAPRIN1, GAA, RANGAP1, SDC4, CCDC25, RPL30, ARL3, CHMP4B, PFDN5, SET, PAM, HPX, HSPB1, SNRPD3, TXNL1, RUVBL2, DDX42, MARCKSL1, MAD2L1, MTHFD1, NEDD8, HSPA13, NTN4, MICA, UPF1, B3GNT2, DAZAP1, LTF, NOLC1, PSMC6, SLC39A10, RPL7A, BCAM, DNM1L, AHSA1, MTREX, SUB1, PRSS22, GPS1, PEA15, PTK7, CXCL1, DHX9, STMN1, GPI, APOD, EEF1G, IGSF8, TPM3, C1QBP, SCP2, HNRNPF, RBBP7, UBA2, FLNB, RPS6, SLC39A6, AHNAK, PICALM, NRAS, CAPZA2, CAB39, TIPRL, APLP2, PSMD14, PXDN, FBLN2, A2M, CDH3, CARHSP1, S100A6, RALB, NUDC, MVP, SAE1, RPS15A, DDR1, VTN, HSP90AA1, ACAT2, CCT3, MANF, VASP, BCLAF1, CREG1, AEBP1, PRDX4, CLTC, PPP1CB, PRKDC, SEMA3C, PCSK5, PA2G4, UBAP2L, GLB1, GSTO1, SERPING1, DBI, PVR, RPL19, ACTR1A, SYNCRIP, RPS8, PAIP1, GOT1, PITPNB, PABPC1, ANXA5, ENO3, ATP5F1B, EFHD2, NONO, RAB11B, ALCAM, CFL1, PDE6D, RPLP0, IGFBPL1, PURA, LRRC47, CHGB, TPT1, ST13, ENOPH1, SPOCK2, IGF2, GNB2, NQO1, SCRN1, KRT8, RPL5, PGM3, ARCN1, PSMC5, CCAR2, ELOB, UFM1, HSP90AB1, ANXA2, PFN1, G6PD, SBDS, DCTPP1, USP7, CLU, NPC2, YWHAQ, ARSA, RPS7, SF3B3, FASN, TM9SF1, THRAP3, TES, RPL28, INHBB, RPS17, TALDO1, NECTIN2, PSMB1, HMGCS1, CANX, HNRNPL, GAPDH, IPO5, FN1, UBXN7, CTTN, WDR77, EEF1A2, METAP2, RCC1, PSMA2, CRKL, AGR2, ANP32E, H1-5, GMPS, APP, PGD, SAFB, COPZ1, LAMA5, YES1, APEH, PREP, BZW2, PAFAH1B1, MCM4, HARS1, EWSR1, DDX6, NUCB1, TWF1, NCSTN, SULF2, S100A10, NRBP1, MAP2K1, DUT, HMGB3, G3BP2, ITIH4, FARSA, CDH13, TJP1, CORO1B, RPS11, MCM2, GDI1, IFT25, GANAB, EIF5A, WARS1, TSNAX, ANP32B, TOMM70, PGK1, SSRP1, XYLT2, VIM, PPME1, CUL4A, PTPRU, CCN2, GBA1, CTBP2, FNTA, COL4A2, RAB5C, MATN2, CLSTN1, DDT, SPTBN1, PZP, BROX, MANEAL, SDHA, RPL10A, LAMB2, SNX9, DUSP3, AMIGO2, RPL24, TXLNA, WDHD1, SHTN1, EIF3F, B3GAT3, PRRC1, CPM, EIF5B, TPD52, SNU13, LAMC1, ANKRD31, PFAS, PRKAR1A, FST, SEC13, GFUS, LRPAP1, RPS12, AMBP, CDH2, APOM, MATR3, CNTN1, DCPS, SERPINB5, NDRG1, HMGA2, CHMP5, RDX, CPNE1, PPT1, CYCS, SERPINA1, SGCE, BCCIP, CDKN2A, PSMD9, CUTA, GALNT7, NDUFAB1, EEA1, SDF4, SF3B1, PSMD5, RPS20, PPM1A, SUMF2, MSN, ARPC1A, FN3KRP, SRI, AXL, CAPN2, C1R, RPL34, BRCC3, ATIC, USP14, CTHRC1, COCH, YARS1, STC2, HNRNPD, PPP2R2A, SNRNP40, SDC2, LASP1, ALDH1A3, AP2B1, FSTL4, CTBS, RNPEP, SUPT16H, HMGA1, SERPINI1, SORT1, JAG1, APOA1, SRP14, DKK3, PEPD, UGP2, PSMB3, EIF4E, FUS, NUDT5, ADPRS, ECH1
